Gene lists read by software from the paper's tables and supplementary files (Rummagene). Names were converted to human gene symbols, whatever the organism studied; row order is not kept.

Genes (626): MYF6, FABP7, OLFM1, CGA, CYP26A1, RLBP1, ST3GAL4, ENPEP, SNRPA1, SKI, VIM, TAGLN, LSM3, MTF2, DENND4C, RASGRF1, NR1I3, ARIH1, GSTM3, PLEK, PBX3, RGS11, PLCG2, MYOM2, MCF2L, EPB41L2, CCL21, SFTPC, SELP, LOXL2, NR1H4, NPC2, MST1R, GFRA2, ERCC3, ATXN2, APC, DKK4, ILK, CTNNA2, MDM4, ABCD3, NDST4, PTGFR, THUMPD1, GPR137B, NELL2, LRP2, HEXB, MKRN1, JTB, TNNT2, WDR1, AGPS, SNRK, MITF, AP3B2, ABCB4, ANKRD7, PLK4, SF3B3, NPY, HK1, SCGB2A1, OGDH, CKMT2, NSMAF, SLC26A3, SOCS2, ELK3, ELAVL4, RAG1, MRPL19, POSTN, PSMA4, DNAJC3, DEK, PTPN22, OASL, NFATC4, AQP8, FAU, FMOD, TUFT1, DKK1, MTA1, ADRB2, GPR176, ETF1, MEOX2, LOX, ATXN2L, LY75, RAP2A, RPGRIP1, ARSB, LDB2, SIT1, IMPA1, DAD1, GYG1, TYR, GLIPR1, ABLIM1, KCNH2, MBNL1, DAZL, FKBP6, CBL, RPS6KA2, ARNT2, NPM3, VCL, LTBP2, AQP3, DST, KRT5, PAX8, BCL9, FXYD2, PSRC1, RAD1, TTK, CASP8, HSPG2, SP1, LMAN2, EDNRA, IFI27, ELF3, EPM2AIP1, HPD, PDE6B, HAAO, PTGER2, INS, VIL1, LDB1, LCK, MAP4K4, RPS25, EREG, F11, NMB, SYNPO, PRDM2, GAB2, EEA1, NPR1, FADS2, LMNB1, KCNS3, MYCBP2, FBXO28, PURA, CD5, SLC33A1, RBP1, GZMA, AKAP6, CTSD, SPOCK2, PKD2, OAS1, NDRG1, ACTR3, ADCY8, ITIH3, REG1B, ZNF84, P2RY14, PPP1R12B, NRAS, DGKH, CAV1, ATXN7, ADAMDEC1, RNF40, QPCT, KBTBD11, VPS11, C4BPA, SPINK5, IFI6, FKBP2, CD3E, GBF1, GAS2, DCN, CHD4, SSR2, SLC25A24, ARHGAP1, OPCML, HPGD, PDGFRL, CRABP1, FCN2, HRG, UNC5C, THBS1, C7, DYNC1LI2, LITAF, LRRC15, ZNF510, TNKS, TRIM29, OR2H1, CDK8, CDH18, CSTPP1, CYP1A1, BTN2A1, ABLIM3, TMPO, MYB, KCNMB1, RAB32, SLAMF1, TDO2, TMCC2, CDX1, NRCAM, CCT4, TAX1BP1, GZMK, GSTM1, DFFA, WNT10B, COPS2, SLC7A1, MRPL33, CTSL, RPS23, HDLBP, ENPP4, SLC4A4, SLC26A2, PMP2, CTNNAL1, HSD17B4, ARL4A, RPL19, GCLM, GPA33, ATF3, SPRY2, PIP5K1B, IL1RAP, MYO5A, HSPB3, FRMPD1, ITGA9, FZD7, SDC1, ADAR, ROR1, ADAM12, SVIL, KLF9, APOBEC2, PTGER4, CDH3, SULT1C2, NCK2, ST8SIA4, MYL3, RBMS1, KCNQ3, CTRC, CD151, GHR, TACC1, PARK7, GNL1, SMARCA5, SART1, MYLK, NLGN1, CBX3, MET, IGFBP5, CRABP2, CRIP1, GPNMB, KRT18, CLTB, PPFIBP1, GATA4, SI, CD1B, AKAP12, GCKR, PCSK6, PAFAH1B2, E2F4, AMHR2, PSMD7, RORC, SNAPC4, FGF1, COL10A1, FBXO11, ANK1, PIP, GPX1, RGS4, SPA17, FANCG, GPT, SLC16A1, FOXA1, CSRP3, EYA4, TCN1, FOXM1, STK17B, DAO, LARS2, GSTM5, LDHB, TESK1, LOXL1, GCC2, FGFBP1, PEX5, CAP1, TGFB3, CA3, ADAM22, TRPM3, STK10, INPP1, POLR3G, SMARCA2, FTH1, TIMP4, RBM25, MPZL1, ORM1, TRIM14, POLR2B, DNTT, PSMD6, AFM, TRAF3IP3, AMPD1, FBN2, RPS24, STX1A, PNLIPRP1, F13A1, RRM2, AMBP, AADAC, HS3ST1, ABCA3, KEL, BTN3A3, EIF2B2, CDH15, CA1, GP9, MMP14, SCEL, IGFBP7, CENPE, DYNLL1, GNAQ, USP20, TLE1, IPO8, ITIH4, CAPN7, UGCG, GCH1, RBM5, TAP2, GRIN2A, CPA2, CD2, FPGT, P2RY2, TMOD1, BIN1, EZH2, ARID4A, ETFA, ELK4, PPIF, EIF4G2, COPB2, CUL5, KPNA4, BCL2L11, NUP133, USP8, NT5E, GNL3L, FNDC3A, SUPT3H, UMOD, SLC5A12, GLDC, PTPRF, LMO1, PRM1, DPYS, CRHBP, PDE6A, TSG101, ATP2A1, PKP4, PRKCE, RGS1, MON1B, PLXND1, HRK, FHL2, SPINK1, UBE4B, PDGFRA, SLC18A2, HLA-DMB, CD6, SIX1, RTN1, STK17A, ESPL1, TNNI2, YME1L1, PTPN4, CYP1B1, DR1, ANXA11, KRT7, ALDOB, FBN1, LAMP3, AIM2, TMED10, RASSF1, CYP3A4, RSU1, AK2, SP4, MARCO, PEX13, LY6H, PDE4B, SLCO2B1, GLRX, ITGB1, DDX6, FMO3, STX7, JAK2, PNLIP, SAG, EFEMP2, DAP, CXCL13, SLC12A2, SNX19, ERBB3, MYO1E, SNRPC, ATP6V0A2, DIO1, SERPINI1, PIK3C2A, PPM1G, LAMC2, TEK, NRGN, NUP155, BMP5, PDE6H, CYP17A1, GFI1, HABP2, CD38, ALOX5, GPX2, AKR7A3, RFC2, PTPRG, CD9, ETS1, RPS15A, SEC24D, DDX10, SLC26A4, HMGCS2, ARHGAP29, CPN1, B2M, ZNHIT1, FBXL14, CD5L, GPR37L1, MNDA, IDE, KALRN, GLB1L, SOD3, RABIF, IQGAP2, PTPN11, RAPGEF5, CNNM2, HSD17B2, ZFYVE9, CAV2, BDKRB2, ITGBL1, IGSF6, TRIM3, MTSS1, SQLE, PKIA, PLCL1, GUCY2C, API5, CPSF6, RHO, MTMR11, TTLL4, FAM50B, CAST, ENPP1, MLF1, GADD45A, DNAJB9, GRIA4, RAMP3, LMNA, NAT2, CR2, MELK, ABCA4, PIGR, HTN3, PRF1, MAL, GTF3C2, HSDL2, HEXA, PPP1R12A, FGA, MAPK14, DHCR24, KRIT1, CASP10, STX6, LHX2, CPA4, PTPRCAP, PTK7, EHHADH, CCNG2, PDE4D, CEP290, GRB14, SETX, PNN, TLL1, CSK, REL, TNP1, FMO1, DUSP11, CD84, HFE, ACTG2, TPR, ZYX, TRPM1, MAPK10, INSL4, KIF1A, KIF5A, PHC2, EXT1, RPS6KA5, PCM1, CCL20, TRPV6, FGFR2, FSCN1, COX6A2, HOXD9, POLA2, ING2, GP2, JRK, KIF21B, PEX14, STT3A, STIL, RGS10, CLCN6, PLXNC1, ASNS, GNPAT, SNW1, RGS5, ME1, GYPA, DNALI1, CPS1, C2, GCG, AZIN1, DRC4, DZIP1, DSP, SCCPDH, SLC67A1, TGM4, NEK2, RAB30, SAR1A, CAT, SNX13
Column: Table_1.XLSX-Unique_DEGs-ID
Caption: diagnostic biomarkers for AD. More detailed information about the included datasets is summarized in **Supplementary Table 1**  Click here for additional data file

Genes (46): CYP1B1, ADCY8, MDM4, ITGB1, GPNMB, NFATC4, SVIL, SLC4A4, TAGLN, CPN1, DNALI1, MST1R, CAT, CAV1, FGFR2, LMNA, LHX2, SLC26A2, SAG, HAAO, P2RY14, TGFB3, SLCO2B1, ATF3, SKI, PPFIBP1, FZD7, STK17B, VIM, DSP, IGFBP7, LY75, CRIP1, PMP2, SLC16A1, MELK, TRIM14, IGFBP5, RBM25, MAP4K4, RGS1, HSD17B2, EFEMP2, B2M, DCN, CYP1A1
Column: Table_1.XLSX-Unique_up_DEGs-ID
Caption: diagnostic biomarkers for AD. More detailed information about the included datasets is summarized in **Supplementary Table 1**  Click here for additional data file

Genes (580): SPINK1, GLB1L, BDKRB2, SNAPC4, ARIH1, HSPG2, SCCPDH, FTH1, DPYS, ELK4, E2F4, MTSS1, JAK2, MET, NMB, FMOD, TPR, ABCD3, IMPA1, ADAR, OPCML, KCNS3, FOXM1, EZH2, OAS1, KBTBD11, ADAMDEC1, CSRP3, SLC25A24, STX6, COPB2, SDC1, GFRA2, EXT1, GCC2, NLGN1, STX7, MITF, GPR37L1, DAP, EREG, RAG1, CCL20, GHR, STK10, MYF6, RAD1, KCNQ3, SIT1, PEX5, CA1, ILK, RGS4, REL, AP3B2, NELL2, PEX13, RHO, POLR3G, SEC24D, MCF2L, POLR2B, AIM2, PNLIPRP1, FGF1, SPINK5, SNW1, COPS2, PSRC1, MMP14, MYCBP2, PRF1, GUCY2C, MYO5A, DAO, TGM4, TUFT1, SNRPA1, AKAP12, CAV2, HFE, LDHB, SLC12A2, NDST4, DAD1, MYOM2, PKD2, GRIA4, LY6H, PTGFR, ERBB3, TRIM29, MYB, CLCN6, KRT7, GAB2, RGS10, NPC2, CTSD, LOX, ENPP1, STX1A, MEOX2, UBE4B, RPGRIP1, UMOD, GZMA, PTPRF, TNNI2, GATA4, ZYX, CD151, SLAMF1, SART1, SPA17, SLC67A1, GYPA, QPCT, CTNNA2, MON1B, C7, PIK3C2A, VCL, RGS11, ANXA11, HLA-DMB, NRAS, AZIN1, MNDA, VPS11, LTBP2, GLRX, BTN3A3, TNNT2, SLC26A4, TRIM3, RNF40, PDE6B, ST3GAL4, PRKCE, DGKH, CBL, LMNB1, PTGER4, HSD17B4, PDE6A, SP1, SPRY2, TLE1, PKIA, SOCS2, OASL, CRABP1, CCNG2, AADAC, FAM50B, GNPAT, ITGBL1, HDLBP, CASP10, EIF2B2, EDNRA, TAX1BP1, GCLM, BIN1, LITAF, FBXO28, STT3A, THUMPD1, DDX6, NSMAF, CD2, CHD4, MKRN1, RORC, FMO1, ACTR3, ARHGAP29, CD9, NAT2, COL10A1, TAP2, DFFA, PHC2, ERCC3, DDX10, APC, ZNF510, SIX1, PKP4, PTPRCAP, SNRPC, CYP26A1, TESK1, BCL9, PIP, AMBP, CD5L, DZIP1, TTK, ELF3, AGPS, RPS24, USP20, NT5E, KEL, HS3ST1, ATP2A1, ETS1, CBX3, RAMP3, OLFM1, RPS25, DIO1, ADAM22, GFI1, ING2, AQP8, PDE4B, HRK, FXYD2, IL1RAP, LAMP3, NPM3, PPIF, ENPEP, ME1, CKMT2, CUL5, PLXNC1, ZFYVE9, ATXN7, ABLIM3, LAMC2, KIF21B, OGDH, PRDM2, RSU1, JRK, SAR1A, SFTPC, EIF4G2, YME1L1, NPY, EYA4, SERPINI1, CCL21, KLF9, ASNS, HEXA, CDH15, ITIH3, SELP, FSCN1, KCNH2, TMED10, RPS15A, CPA4, ITGA9, TRPM1, GCKR, SSR2, GPR176, DHCR24, FPGT, KRIT1, SF3B3, CD5, SNX13, CXCL13, SNRK, MAPK10, TRPM3, RPS23, RLBP1, SLC18A2, PCM1, TTLL4, DKK1, TRPV6, NR1I3, INS, PIGR, FANCG, CPSF6, PNN, PLCL1, SETX, PLK4, PARK7, GSTM3, RBP1, GLIPR1, IFI6, CD6, FRMPD1, LOXL1, PURA, CAP1, VIL1, GRB14, SMARCA5, GAS2, AQP3, FABP7, TNKS, C4BPA, GPR137B, PTPN11, CCT4, ZNF84, PCSK6, MTMR11, IFI27, INPP1, CYP17A1, CASP8, MTA1, GP2, GLDC, WDR1, LMO1, GCH1, RASSF1, GPT, CDH18, PAX8, RAP2A, CRABP2, PTK7, FBN2, ADAM12, HPD, GSTM1, CAPN7, FKBP6, STIL, RABIF, ALDOB, MAL, FCN2, TACC1, GTF3C2, ENPP4, STK17A, CDX1, RRM2, AKR7A3, DKK4, JTB, GPX1, PEX14, RASGRF1, IDE, MAPK14, FGA, MRPL33, FAU, AMHR2, HOXD9, GADD45A, TMPO, LSM3, CNNM2, IPO8, LOXL2, DYNC1LI2, GNL3L, PLXND1, P2RY2, FKBP2, ABCB4, SLC5A12, DNAJC3, NDRG1, MYO1E, ARSB, ARHGAP1, DYNLL1, NEK2, TRAF3IP3, MBNL1, SLC7A1, ESPL1, ATXN2, NRGN, RPS6KA2, CRHBP, COX6A2, ARL4A, INSL4, POSTN, DAZL, HTN3, SOD3, DNAJB9, TMCC2, PLEK, ORM1, GBF1, LDB2, FGFBP1, TEK, PTPN4, ANKRD7, DNTT, EPM2AIP1, LDB1, NRCAM, NUP133, FNDC3A, AKAP6, IGSF6, CPA2, PSMD6, KIF5A, SI, FADS2, CR2, SLC26A3, NCK2, LCK, APOBEC2, ALOX5, MLF1, LMAN2, FHL2, HK1, PNLIP, PPP1R12B, MYL3, ELAVL4, LARS2, KRT18, CLTB, CTNNAL1, TMOD1, LRRC15, HABP2, CENPE, GP9, OR2H1, AMPD1, KRT5, PTGER2, GNAQ, MTF2, HPGD, BMP5, UGCG, TCN1, POLA2, RAB32, CTSL, BCL2L11, GPX2, RPL19, DRC4, MPZL1, NPR1, HSPB3, TNP1, FBXO11, PTPRG, RBM5, GYG1, NR1H4, TYR, ITIH4, PDGFRL, SULT1C2, FBN1, PTPN22, KPNA4, HRG, ELK3, SNX19, DST, RAPGEF5, PBX3, RFC2, REG1B, SYNPO, ARNT2, DUSP11, THBS1, SCGB2A1, AFM, WNT10B, PLCG2, IQGAP2, ANK1, ABCA3, GSTM5, EEA1, TIMP4, SCEL, ETFA, ACTG2, PIP5K1B, ETF1, TDO2, HSDL2, GRIN2A, PRM1, KIF1A, USP8, MYLK, SMARCA2, CD84, CTRC, GPA33, PPP1R12A, TSG101, CDK8, ATXN2L, KALRN, PDE4D, DR1, PDGFRA, CD1B, SLC33A1, GCG, GZMK, CD38, F11, CYP3A4, TLL1, FBXL14, SQLE, DENND4C, PDE6H, MRPL19, F13A1, GNL1, CSK, PSMA4, LRP2, RPS6KA5, API5, CSTPP1, PPM1G, MARCO, RGS5, CAST, RBMS1, NUP155, CGA, PAFAH1B2, ADRB2, PSMD7, RTN1, ATP6V0A2, FOXA1, ABLIM1, HMGCS2, CA3, SUPT3H, ZNHIT1, FMO3, CD3E, KCNMB1, CDH3, HEXB, ABCA4, SP4, UNC5C, DEK, ROR1, ST8SIA4, ARID4A, CEP290, CPS1, C2, EPB41L2, SPOCK2, EHHADH, BTN2A1, AK2, RAB30
Column: Table_1.XLSX-Unique_down_DEGs-ID
Caption: diagnostic biomarkers for AD. More detailed information about the included datasets is summarized in **Supplementary Table 1**  Click here for additional data file

Genes (16): NDRG1, DDX10, CAV1, MITF, DCN, PDGFRA, DGKH, GCKR, RGS1, STX7, PDE6H, CD5L, PPFIBP1, ADAM12, TESK1, HSPB3
Column: Table_1.XLSX-Diagnostic_markers_Screening-lasso
Caption: diagnostic biomarkers for AD. More detailed information about the included datasets is summarized in **Supplementary Table 1**  Click here for additional data file

Genes (25): CSK, P2RY14, NPM3, GFRA2, APC, CYP1B1, CASP8, RGS4, FMOD, ADAM12, SELP, RASGRF1, AIM2, RGS1, HSPB3, RPS6KA5, FGA, DDX10, LHX2, PDGFRA, DSP, IGFBP5, DCN, SLC26A2, CD5L
Column: Table_1.XLSX-Diagnostic_markers_Screening-SVM-REF
Caption: diagnostic biomarkers for AD. More detailed information about the included datasets is summarized in **Supplementary Table 1**  Click here for additional data file

Genes (30): PLXND1, P2RY14, SLC16A1, CEP290, LHX2, CAT, MITF, IGFBP5, CHD4, DCN, RPS6KA2, CYP1B1, PMP2, KIF1A, DSP, EFEMP2, KIF21B, RGS1, ARHGAP1, GPNMB, RPS25, CTRC, ETS1, SLC4A4, SLC26A2, B2M, ANXA11, MTA1, FGFR2, ELK4
Column: Table_1.XLSX-Diagnostic_markers_Screening-Random_Forest
Caption: diagnostic biomarkers for AD. More detailed information about the included datasets is summarized in **Supplementary Table 1**  Click here for additional data file

Paper: PMC10205980
